Gene lists read by software from the paper's tables and supplementary files (Rummagene). Names were converted to human gene symbols, whatever the organism studied; row order is not kept.

Genes (31): FGF19, FBN1, TOX3, ESR1, FGFR2, HCN1, NOTCH2, STXBP4, NEK10, MAP3K1, BTNL8, GRIK1, FGF3, LTO1, ECHDC1, FHOD3, PPP2R2B, ABCC4, ANKRD16, CASP8, FGF4, SLC4A7, MRPS30, RNF146, COL1A1, MYEOV, RAD51B, LSP1, TGFB1, ZMIZ1, ZNF365
Column: cin-12-2013-001.nxml--Gene_symbol
Caption: significantly associated with TNBC included 34 genes containing SNPs with large effects (P <10−5) (**Table 1**)  Estimates of P-values for SNP-containing genes highly significantly associated with TNBC subtypesSNP(rs_ID)FGF4STXBP4RAD51L1ABCC4HCN1ZNF365NOTCH2LSP1FGFR2PPP2R2BGRIK1FGF3COL1A1MRPS30FHOD3BTNL8RNF146FGF19MYEOVORAOV1K1AA1804ANKRD16ZMIZ1ECHDC1NEK10LOC643714CASP8ESR1FBN1SLC4A7TGFB1TOX3H19MAP3K1

Paper: PMC3565545
